Paper: PMC4317235
Source: Rummagene, which extracts columns of genes from supplementary tables. Genes are given as human symbols even where the study used another organism, and not in the table's order.

Column: prp20003-e00104.nxml--Endocannabinoid_system
Caption: DAS, using published microarray data, according to the guidelines described in (Kalathur et al. 20**1**)  Genes examined in this workGene SymbolCOMTDBHDDCDRD1DRD2DRD3DRD4DRD5MAOAMAOBPAHSLC6A3SLC8A2THPPP1R1B
Genes (14): GDE1, MGLL, GPR55, CNR1, NAAA, GPR119, FAAH, PTPN22, NAPEPLD, PTGS2, CNR2, PPARA, TRPV1, GPR18

Column: prp20003-e00104.nxml--Unnamed_2
Genes (15): MAOA, DRD5, PPP1R1B, TH, COMT, SLC8A2, SLC6A3, MAOB, PAH, DBH, DRD2, DRD1, DRD3, DDC, DRD4
